Paper: PMC8410045 (part 2 of 3)
Gene lists read by software from the paper's tables and supplementary files (Rummagene). Names were converted to human gene symbols, whatever the organism studied; row order is not kept.

Column: jciinsight-6-146356-s235.xlsx-CRC057Normal-Unnamed_6
Caption: Supplemental table 2
Genes (972): A2M, ABCA1, ABCF2, ABHD17C, ABHD3, ABHD4, ABLIM2, ACACB, ACAP2, ACLY, ACOX3, ACSL5, ACTR10, ACTR8, ACY1, ADA2, ADD1, ADI1, ADNP, ADSS2, AFDN, AGL, AHCTF1, AHCYL1, AHCYL2, AHNAK, AHNAK2, AHSA1, AKAP1, AKAP11, AKAP13, AKTIP, ALG12, ALG5, AMOT, AMOTL2, ANAPC2, ANK2, ANK3, ANKRD22, ANO7, ANPEP, AOAH, AOC1, AP2S1, AP3D1, AP3M1, AP5Z1, APOBEC3B, APOL2, AQR, ARAP1, ARHGAP1, ARHGAP10, ARHGAP18, ARHGAP24, ARHGAP35, ARHGAP5, ARHGEF1, ARHGEF2, ARID2, ARIH1, ARL4A, ARPC3, ASAP1, ASAP2, ASB1, ASH1L, ASTN2, ATAD2, ATG5, ATOH1, ATP1B1, ATP1B2, ATP1B3, ATP2B4, ATP6V0A1, ATP6V0D1, ATP6V1A, ATP8B1, ATPAF1, AVL9, AZIN1, B3GNT3, B3GNT6, BAIAP2, BAIAP2L1, BAIAP2L2, BAZ1B, BBS4, BCAR3, BCAS2, BICD2, BIRC6, BLTP1, BMP7, BMS1, BNIP3, BRAP, BSDC1, BTBD10, BUB3, BZW2, C10orf88, C11orf96, C15orf40, C1GALT1C1, C4A, C6orf132, CAB39, CACNA2D2, CACYBP, CADPS2, CAMTA2, CAPN1, CAPN5, CAPRIN1, CAPZA1, CASP7, CASZ1, CAV1, CCAR1, CCDC14, CCDC59, CCDC82, CCND2, CCND3, CCNE1, CCNE2, CCPG1, CD53, CD55, CDC16, CDC37, CDCA7L, CDH1, CDH17, CDK1, CDON, CEBPZ, CELF1, CENPF, CEP135, CEP15, CEP192, CEP85, CEP89, CEPT1, CERT1, CES3, CFLAR, CFTR, CHD3, CHD9, CHEK2, CHMP2A, CHN2, CHORDC1, CHST5, CIZ1, CKAP4, CKB, CLASP1, CLCA1, CLCA4, CLCC1, CLCN2, CLPTM1, CLTC, CNOT1, COG1, COG2, COL12A1, COMT, COPA, COPB2, COPS4, COX4I1, CPSF7, CPT1A, CPVL, CRAMP1, CRAT, CRKL, CRNKL1, CRTAC1, CRY2, CRYBG1, CRYL1, CSNK1A1, CSNK1E, CSNK2A1, CSNK2A2, CSTF3, CTDSP1, CTDSPL2, CUEDC2, CUL1, CUL5, CWF19L1, CYB561, CYB5R1, CYBA, CYGB, CYP20A1, CYP3A4, CYP3A5, CYP4F2, CYP51A1, CYRIB, DCAF13, DCK, DCLRE1A, DDX24, DDX47, DEGS1, DENND2B, DENND2D, DENND3, DES, DGUOK, DHFR2, DHX29, DHX8, DHX9, DIAPH1, DICER1, DLG1, DLG2, DLG3, DLG5, DMD, DNAJC16, DNASE1L1, DNM2, DNMT1, DNTTIP1, DOCK1, DOCK2, DOCK5, DOCK7, DPP7, DPT, DPY19L4, DPYD, DSG2, DSP, DST, DUSP6, DYNC1H1, DYRK1A, DYRK2, ECI2, ECPAS, EEA1, EEF1AKMT2, EEF2, EHD2, EHD4, EHMT1, EIF2A, EIF2AK1, EIF2AK2, EIF2D, EIF3A, EIF3CL, EIF3I, EIF3L, ELAC2, ELOVL5, ELP1, EMC2, EMC3, EMILIN1, ENC1, ENSA, ENTPD8, EP400, EPAS1, EPC1, EPPK1, EPS8L1, EPS8L2, ERBB3, ERCC5, ERG, ESYT2, ETNK1, ETS2, EXOC2, EXOC4, EXOC6, EXOC6B, EXT2, FABP1, FAM120B, FAM135A, FAM168B, FAM177B, FAR2, FAT1, FBLIM1, FBXO31, FBXO38, FBXW11, FDFT1, FDPS, FER1L6, FGR, FKBP4, FLII, FLNB, FLVCR2, FN3K, FN3KRP, FNBP1, FNTA, FOLH1, FOXK1, FOXN3, FRG1, FRMD6, FUT2, G3BP2, GABARAPL2, GALC, GALNT2, GALNT3, GAR1, GBA2, GBP4, GDA, GDE1, GGT5, GIPC1, GJA4, GLTP, GMPPA, GMPR, GNA11, GNAI2, GNAI3, GNL3L, GNPAT, GPAT4, GPHRA, GPR39, GPRC5A, GPT, GRAP, GSK3A, GSPT1, GTF2F1, GZF1, H3-3A, H6PD, HAPSTR1, HCFC1R1, HDAC1, HDAC2, HECTD2, HECTD3, HELZ, HEPACAM2, HERC3, HERPUD1, HHAT, HHLA2, HIPK3, HLA-A, HLA-B, HMGCR, HNMT, HNRNPA1, HNRNPH1, HNRNPL, HPS3, HS3ST3B1, HSD17B4, HSD17B6, HSDL1, HSP90B1, HSPB1, HYCC2, IDH3G, IFIH1, IFIT3, IFT122, IFT38, IFT88, IL10RA, IL32, INTS1, INTS10, INTS11, INTS14, IPO7, IQGAP1, IQGAP2, IREB2, IRS2, ISG20, ITGA6, ITM2A, ITM2C, ITPR1, ITPR2, IVNS1ABP, JAK1, JAK2, JMJD1C, KANK1, KANK2, KBTBD6, KBTBD7, KCNJ5, KCTD20, KCTD3, KDELR3, KDM1B, KDM2A, KDM4B, KIDINS220, KIFBP, KLC1, KLC4, KLF3, KLF5, KLHDC3, KLHL11, KLHL15, KLHL20, KLHL24, KLHL26, KLHL27, KLHL9, KRT18, KTN1, L3MBTL3, LAMA3, LAMA5, LAMB3, LDB3, LGALS4, LIG1, LITAF, LLGL2, LMAN1, LMNA, LMNB1, LRRC42, LSM7, LTN1, LY9, LYN, LYPLAL1, MACF1, MACROH2A1, MAGED2, MAGEF1, MAGT1, MAK16, MAN1A1, MAN2B2, MANEA, MAP3K5, MAPK3, MAPKBP1, MARF1, MARK2, MAST2, MAST3, MATR3, MBNL1, MBNL2, MCC, MCF2L, MCRS1, MED13L, MED15, MED18, METTL2A, MGME1, MGRN1, MGST1, MID1, MID1IP1, MINK1, MKLN1, MLH1, MLPH, MMP11, MMP2, MOB1A, MOB3A, MOCOS, MPC1, MPHOSPH10, MROH1, MRPL15, MSH3, MST1R, MTCH1, MTCL2, MTMR6, MTREX, MTUS1, MTX1, MUC5B, MX1, MYCBP, MYH9, MYL12B, MYL6, MYLIP, MYO10, MYO1A, MYO1C, MYO1D, MYO1E, MYO5B, MYO5C, MYO9B, MYORG, MYRIP, NACC1, NAPA, NBAS, NBEA, NBPF1, NBPF26, NCAPD3, NCAPH2, NCEH1, NCK1, NCOA2, NCOA7, NCOR2, NDUFB3, NDUFC2, NDUFS5, NECAP1, NECAP2, NEK4, NEK6, NET1, NF1, NFATC1, NFE2L1, NFIX, NIBAN1, NKG7, NLN, NNMT, NOB1, NOL9, NOMO1, NR2F6, NRDC, NRDE2, NSUN3, NSUN4, NUCLEOLIN, NUDT12, NUP107, NUP42, OGFR, OPA1, ORC2, ORC5, OSGIN2, OSTF1, P3H4, PACSIN2, PAFAH1B2, PAIP1, PAQR7, PAQR8, PARD3B, PARP12, PARP14, PARP15, PARP4, PARP8, PATL1, PBK, PCF11, PCMT1, PCYOX1, PDCD6, PDE5A, PDGFRB, PDIA3, PDRG1, PDZK1IP1, PEA15, PELP1, PEX3, PEX5, PFN1, PGM5, PHOX2B, PI4KA, PIAS3, PICK1, PIGK, PIGT, PIP5K1B, PITHD1, PITPNB, PLCB2, PLCG2, PLEC, PLEKHA2, PLEKHG4, PLOD1, PLOD2, PLOD3, PLXNA3, PLXNB2, PLXND1, PMPCA, POGZ, POLK, POLR1A, POLR1C, POLR2B, POLR2C, PPARA, PPHLN1, PPL, PPM1D, PPP1CB, PPP1R21, PPP2CB, PPP2R2A, PPP2R5C, PPP2R5E, PPP4C, PPP4R3A, PPP4R3B, PPP5C, PRC1, PREX1, PRKAG2, PRKDC, PRPF31, PRPF6, PRPF8, PRPS2, PRR14L, PRRC2C, PSEN1, PSMA5, PSMA7, PSMD6, PSMD8, PSME1, PSME4, PTBP3, PTK2, PTK7, PTPA, PTPMT1, PTPN23, PTPRK, PXK, PYY, R3HCC1L, RAB1B, RAB2B, RAD17, RAD18, RAD50, RALGAPA2, RALGPS1, RALGPS2, RAP1A, RAPGEF6, RARRES1, RARS1, RBBP7, RBL2, RBMX, RCOR1, RENBP, RFX2, RHOBTB1, RHOBTB3, RHPN2, RIOK1, RIOK3, RIT1, RNASEH2B, RNASEH2C, ROCK1, RPIA, RPL15, RPL17, RPL18, RPL19, RPL27, RPL3, RPL7, RPL7A, RPN2, RPP21, RPS11, RPS17, RPS26, RPS29, RPTOR, RPUSD2, RRAGC, RRBP1, RRM1, RRN3, RSAD2, RSBN1, RSRP1, RSU1, RWDD3, S100A10, S100A16, S100A8, SAMD8, SAMD9L, SAMHD1, SATB1, SCD, SCG2, SCIN, SCN7A, SCNN1A, SCNN1B, SDS, SEC61A1, SEL1L, SEL1L3, SELENBP1, SERINC3, SF3A3, SF3B1, SF3B3, SF3B5, SGSH, SH2D3C, SH3BP1, SHC1, SHISA5, SHKBP1, SHOC2, SHQ1, SIGLEC1, SIN3A, SLC17A5, SLC23A2, SLC25A3, SLC25A32, SLC26A3, SLC26A6, SLC28A2, SLC30A6, SLC30A7, SLC35C1, SLC35H1, SLC38A2, SLC44A2, SLC44A3, SLC44A4, SLC52A3, SLC9D1, SLF2, SLMAP, SMARCA4, SMARCA5, SMARCB1, SMARCE1, SMC4, SMC5, SNRNP200, SNRPD3, SNX18, SNX30, SNX4, SNX8, SORL1, SP100, SP140L, SPAG9, SPAST, SPCS2, SPTBN1, SPTBN2, SPTBN4, SPTLC1, SPTLC2, SRC, SREBF2, SRP68, SRSF10, SSR1, SSR4, ST3GAL1, ST3GAL2, STAP2, STARD7, STAT2, STAT3, STAT6, STK17B, STK24, STK39, STOM, STOML2, SUPT6H, SURF4, SVIL, SVOPL, SYF2, SYK, SYMPK, SYNE1, SYNE2, SYNPO2, TAB1, TATDN1, TCF21, TCF4, TDG, TDRD7, TENT2, TENT4B, TENT5C, TES, TFIP11, TGFB3, TGS1, THAP2, TIA1, TIMM13, TIPARP, TLR2, TM4SF1, TMBIM4, TMBIM6, TMEM141, TMEM161A, TMEM181, TMEM209, TMEM54, TNC, TNFAIP2, TNFSF10, TNS1, TNS2, TNXB, TOB1, TOMM70, TOP6BL, TOPORS, TP53, TRABD, TRAM1, TRANK1, TRAPPC1, TRAPPC2B, TRIM13, TRIM24, TRIM31, TRIM33, TRPC4AP, TRPM4, TRPM6, TRRAP, TSC2, TSEN34, TSPAN1, TTC13, TTC17, TTC38, TTL, TUBA1A, TUBB4B, TUBB6, TULP4, TUSC3, TUT4, TXLNA, TXNDC16, U2AF2, UBA7, UBE2N, UBE3C, UBP1, UBR2, UBR5, UBR7, UBXN6, UGCG, UNC119, UNC119B, UPF2, USP32, USP34, USP48, USP7, USP8, UTP20, VCPIP1, VIM, VIP, VPS13C, VPS26A, VPS37A, VPS37B, VPS39, VPS41, VPS4B, VPS53, VWA8, WASF2, WBP2, WDR1, WDR18, WDR3, WDR35, WDR36, WDR59, WDR6, WEE1, XDH, XIAP, XPO4, XRCC5, XRN1, XYLT1, YES1, YME1L1, YTHDC1, YTHDF2, YY1AP1, ZBED4, ZBTB11, ZBTB38, ZC2HC1A, ZER1, ZFYVE16, ZFYVE26, ZMYM2, ZMYM4, ZMYND11, ZNF12, ZNF195, ZNF24, ZNF254, ZNF3, ZNF32, ZNF326, ZNF394, ZNF486, ZNF506, ZNF529, ZNF558, ZNF598, ZNF675, ZNF697, ZNF71, ZNF92, ZNFX1, ZSCAN25, ZWILCH

Column: jciinsight-6-146356-s235.xlsx-CRC057Tumor-Unnamed_6
Caption: Supplemental table 2
Genes (1061): A2M, AAK1, AAMP, AATF, ABCA1, ABCA2, ABCC3, ABCC4, ABCF2, ABLIM2, ACAP2, ACO1, ACOX3, ACSL5, ACTN4, ACTR10, ACTR8, ADA2, ADD1, ADGRG1, ADI1, ADNP, ADSS2, AFF4, AGO4, AHCYL1, AHCYL2, AHI1, AHNAK, AHSA1, AKAP1, AKAP11, AKTIP, ALG10B, ALG12, ALG5, ALMS1, AMOT, AMOTL2, AMZ2, ANAPC2, ANGPTL2, ANK3, ANKEF1, ANKRD22, AOC1, AP2B1, AP2S1, AP3D1, AP3M1, AP5Z1, APOL2, ARAP1, ARHGAP18, ARHGAP24, ARHGAP29, ARHGAP35, ARHGAP5, ARHGEF12, ARHGEF18, ARID2, ARIH1, ARIH2, ARL2BP, ARL6IP1, ARMC9, ASAP1, ASAP2, ASB1, ASB3, ASCC3, ASCL2, ASPM, ASTN2, ATAD2, ATAD2B, ATM, ATP1B1, ATP1B2, ATP1B3, ATP5PB, ATP6V0D1, ATP6V1A, ATP6V1B2, ATR, ATXN2L, AVL9, AXIN2, AZIN1, B3GNT2, B3GNT6, B3GNT8, BAG3, BAIAP2, BAIAP2L2, BAK1, BAZ1B, BBS4, BBS9, BCAP31, BCAS2, BIN3, BIRC6, BNIP3, BOD1L1, BRAP, BRD7, BRIX1, BSCL2, BSDC1, BTBD10, BUB1, BUB3, BZW1, C11orf96, C14orf119, C1D, C4A, CAB39, CACYBP, CAND1, CAPN2, CAPN3, CAPN5, CAPNS1, CAPRIN1, CASZ1, CCAR1, CCDC14, CCDC59, CCDC82, CCND1, CCND2, CCND3, CCNE1, CD109, CD53, CDC16, CDC25B, CDC37, CDC37L1, CDC42BPB, CDC50A, CDH17, CDK5RAP1, CDK5RAP3, CDV3, CEACAM5, CEBPB, CELF1, CENPF, CEP135, CEP15, CEP41, CEP85, CEP89, CEPT1, CERT1, CFLAR, CHD8, CHEK2, CHN2, CIZ1, CKB, CLCA1, CLCN2, CLEC16A, CLPB, CLPTM1, CLPTM1L, CLTC, CNNM3, CNOT1, CNOT8, COG1, COL12A1, COMMD3, COMT, COPA, COPB2, COPS4, COX4I1, CPA3, CPAP, CPSF1, CPSF7, CPT1A, CPVL, CRAMP1, CRNKL1, CROT, CRY2, CRYBG1, CRYL1, CRYZL1, CSE1L, CSNK1A1, CSNK1E, CSNK1G2, CSNK2A1, CSTF3, CTDSP1, CTDSPL2, CUL1, CUL4A, CUL5, CUL9, CWF19L1, CYB561, CYB5R1, CYBA, CYFIP1, CYP20A1, CYP2S1, CYP4F2, CYP51A1, DAZAP1, DCAF11, DCAF13, DCLRE1A, DDB1, DDOST, DDX1, DDX21, DDX24, DDX39B, DDX42, DDX47, DDX50, DEGS1, DENND3, DENND4B, DHCR24, DHDDS, DHFR2, DHX8, DHX9, DIS3, DLG1, DLG3, DLG5, DLGAP5, DNAJC10, DNM2, DNTTIP1, DOCK1, DOCK2, DOCK5, DPP9, DPT, DPY19L1, DPY19L4, DSG2, DST, DUOX2, DUSP6, DYNC1H1, DYNC1I2, DYRK1A, DYRK2, ECI2, ECPAS, EEA1, EEF1A1, EEF1AKMT2, EEF2, EHD2, EHMT2, EIF2AK1, EIF2AK2, EIF2D, EIF2S1, EIF3D, EIF3H, EIF3I, EIF3K, EIF3L, EIF4B, EIF4H, ELAC2, ELAPOR1, ELOVL1, ELOVL5, EMC1, ENC1, ENSA, EP400, EPAS1, EPG5, EPPK1, EPS8L2, ERBB3, ERCC5, ERG, ESYT2, ETNK1, ETS2, EWSR1, EXOC2, EXOC4, EXOC6, EXOC6B, EXOSC1, EXT2, FABP1, FADS2, FAF2, FAM120B, FAM168B, FAM178B, FAM193B, FANCB, FAR1, FAR2, FARS2, FAT1, FAT2, FAU, FBXO31, FBXO6, FBXW11, FDFT1, FGA, FGFR4, FLII, FLNA, FN3K, FN3KRP, FNBP1, FNBP1L, FNIP2, FOXJ1, FOXK1, FOXL1, FOXN3, FOXP4, FRMD6, FSBP, FTSJ1, G3BP2, GABARAPL2, GALK2, GALNT2, GALNT3, GAR1, GARRE1, GBA2, GBE1, GBP2, GBP3, GBP4, GGA2, GGT5, GIMAP6, GIPC1, GMPPA, GMPR, GNA11, GNAI2, GNL2, GNL3L, GNPAT, GOLGB1, GPR39, GPRC5A, GRAMD2A, GRAP, GRAP2, GRK2, GSK3A, GSPT1, GTF2A2, GTF3C4, GXYLT1, GZF1, H3-3A, H6PD, HCFC1, HCFC1R1, HDAC1, HDAC6, HEATR6, HERC2, HERC3, HERPUD1, HIPK3, HIVEP1, HJURP, HLA-A, HLTF, HMGCR, HMOX2, HNF4A, HNMT, HNRNPA1, HNRNPH1, HNRNPH2, HNRNPL, HNRNPU, HNRNPUL2, HOXD11, HP1BP3, HPS3, HS3ST3B1, HSD17B4, HSDL1, HSP90AA1, HSPA8, HSPB1, HSPH1, IDO1, IFIH1, IFIT3, IFT122, IFT88, IL10RA, IL10RB, IL32, INTS14, INTS9, IPO7, IQCB1, IQGAP1, IQGAP2, IQGAP3, IREB2, IRF2BPL, IRS2, ITGA11, ITGB4, ITM2C, ITPKC, ITPR2, IVD, IVNS1ABP, JAK2, JMJD1C, KANK1, KANK2, KANSL3, KAT7, KCNQ1, KCTD12, KCTD20, KDELR2, KDELR3, KDM1B, KDM2A, KIAA1549, KIAA2013, KIF3B, KIF5B, KIFAP3, KLC1, KLC4, KLF5, KLHDC3, KLHL11, KLHL2, KLHL20, KLHL21, KLHL24, KLHL26, KLHL27, KLHL29, KLHL32, KRT18, KTN1, L3MBTL3, LAIR2, LAMA3, LAMB3, LAMC1, LAMC2, LAPTM5, LASP1, LEFTY1, LGALS4, LIG4, LITAF, LLGL2, LMAN1, LMNA, LMNB1, LPP, LRIG3, LRRC42, LSM7, LTN1, LTV1, MACF1, MAGED2, MAGEF1, MAGT1, MAK16, MAN1A1, MAP3K20, MAP3K6, MAP4K3, MAPK3, MAST3, MATCAP2, MATR3, MAU2, MBNL1, MCF2L, MCM2, MCM4, MECOM, MED13L, MED18, METTL14, MGA, MGAM2, MGAT5, MGME1, MGRN1, MID1IP1, MIER1, MINK1, MKI67, MKLN1, MLPH, MLX, MLYCD, MMP11, MMP2, MOB1A, MOCOS, MON2, MORF4L1, MPHOSPH10, MPP1, MPRIP, MROH1, MRPL19, MRPS33, MSC, MSI2, MST1R, MTCH1, MTCL2, MTMR1, MTMR6, MTREX, MTX1, MUC5B, MX1, MX2, MYCBP, MYCBP2, MYH9, MYL12B, MYLIP, MYO10, MYO1A, MYO1C, MYO1D, MYO5C, MYO7B, MYO9A, MYRIP, N4BP2L2, NACC1, NAGLU, NAPA, NBAS, NBPF1, NBPF19, NCAPD3, NCAPH2, NCOA7, NDRG3, NDUFA12, NDUFC2, NDUFS5, NEB, NEBL, NECAP1, NECAP2, NECTIN2, NEDD4L, NEK3, NELFE, NEMF, NET1, NF1, NFE2L1, NFKB2, NFRKB, NIPBL, NLN, NNMT, NOC3L, NOL9, NOMO1, NOP16, NOSTRIN, NR2F6, NR4A2, NRDC, NSMCE3, NSUN3, NSUN4, NTPCR, NUCLEOLIN, NUDT12, NUFIP2, NUP107, NUP205, NUP42, NUP85, NUP98, OGFR, OPA1, OPHN1, ORC2, ORC5, OSBPL8, OSGIN2, OSTF1, P4HB, PACSIN2, PAFAH1B2, PAFAH1B3, PAQR7, PARN, PARP11, PARP12, PARP14, PARP15, PARP3, PARP4, PATL1, PBK, PCF11, PCM1, PCYOX1, PDCD6, PDE5A, PDIA3, PDK2, PDRG1, PDZK1IP1, PEA15, PER3, PET100, PEX5, PFN1, PGM5, PHB1, PHLDA1, PI4KA, PIAS1, PIAS3, PICK1, PIGK, PIGT, PIGU, PIKFYVE, PIP5K1B, PITHD1, PLAGL1, PLCG2, PLEKHA2, PLEKHA6, PLEKHB2, PLEKHG4, PLIN2, PLOD1, PLOD2, PLOD3, PLXNA3, PLXNA4, PLXNB2, PMPCA, PNP, POLA1, POLE, POLR1A, POLR1C, POLR2B, POLR2C, PPL, PPM1D, PPM1E, PPP1CC, PPP1R21, PPP1R9B, PPP2R2A, PPP2R5C, PPP4C, PPP4R3B, PREX1, PRKCD, PRKDC, PRPF3, PRPF31, PRPF40A, PRPF8, PRPS2, PRR12, PRR14L, PRRC2C, PSEN1, PSMA5, PSMD3, PSMD6, PSMD8, PSME1, PSME2, PTBP3, PTK2B, PTK7, PTPA, PTPN13, PTPN23, PTPRK, PUS7L, PYM1, QTGAL, RAD50, RAI14, RALGAPA2, RALGAPB, RALGPS1, RAN, RAP1A, RARS1, RASA3, RAVER1, RBBP4, RBBP7, RBL2, RBM14, RBM42, RBMX, RCN1, RCOR1, RETREG1, REV3L, RFX7, RHOBTB1, RHOBTB3, RHPN2, RIOK1, RIOK3, RIT1, RMDN2, RNASEH2B, RNASEH2C, RNF103, RNF14, RNF25, RNF7, ROCK1, RPL13, RPL13A, RPL17, RPL19, RPL27, RPL3, RPL37, RPL7, RPL7A, RPN2, RPP21, RPS11, RPS17, RPS26, RPS29, RPS6KA5, RPTOR, RRBP1, RRM2, RRN3, RSBN1L, RSRP1, S100A16, S100A8, SATB1, SATB2, SBF1, SBF2, SCAF11, SCG2, SCLT1, SCN7A, SCNN1A, SCNN1B, SCP2, SDS, SEC14L1, SEC16A, SEC23A, SEC61A1, SEL1L, SEL1L3, SELENBP1, SELENON, SENP6, SESN1, SETX, SF1, SF3A3, SF3B1, SF3B3, SF3B5, SF3B6, SFMBT2, SGPL1, SH3BP1, SHC1, SHISA5, SHOC2, SHQ1, SIN3A, SIN3B, SIPA1L1, SIPA1L3, SKA2, SKIC3, SLC12A2, SLC12A4, SLC23A2, SLC25A11, SLC25A3, SLC25A32, SLC25A46, SLC26A6, SLC30A7, SLC38A12, SLC38A6, SLC39A6, SLC9D1, SMARCA4, SMARCA5, SMC4, SMC5, SMC6, SMPDL3A, SMPDL3B, SNRK, SNRNP200, SNRNP40, SNRPA, SNRPD3, SNX1, SNX4, SNX8, SOAT1, SP1, SPAG1, SPAG5, SPATA13, SPATC1L, SPCS1, SPCS2, SPG11, SPG21, SPNS3, SPOPL, SPRED1, SPRED2, SPRYD3, SPTBN2, SPTLC1, SREBF2, SRP68, SRRD, SSR4, ST3GAL1, ST6GAL1, STARD13, STARD7, STAT1, STAT2, STAT3, STAT6, STK24, STK39, STRIP1, SUN2, SUPT16H, SURF4, SUV39H2, SVIL, SYK, SYMPK, SYNE2, SYNPO2, TAF5L, TATDN1, TBC1D7, TBCD, TBK1, TBX3, TCF4, TDG, TDRD7, TDRP, TENT2, TENT4B, TEP1, TES, TFIP11, TGDS, TGFB3, TGFBI, TGS1, THAP2, THOC2, TIMM50, TIMMDC1, TIPARP, TJP1, TM4SF1, TM9SF3, TMBIM6, TMC7, TMED2, TMEM141, TMEM161A, TMEM175, TMEM181, TMEM209, TMEM63A, TMEM87A, TMPRSS3, TNC, TNFAIP2, TNS1, TNS2, TOB1, TOMM70, TOP3B, TOP6BL, TP53, TPD52, TPD52L1, TPD52L2, TPPP3, TRABD, TRADD, TRAFD1, TRAM1, TRANK1, TRAPPC1, TRAPPC2B, TRAPPC9, TRIM13, TRIM24, TRIM27, TRIM33, TRIM34, TRIO, TRIP10, TRPC4AP, TRRAP, TSG101, TSPAN1, TSPAN8, TUBA1A, TUBB, TUBGCP2, TUT4, TUT7, TXLNA, U2AF2, UBE2N, UBE3A, UBP1, UBR2, UBR7, UBXN6, UCHL3, UCK1, UGCG, UGGT2, UNC119B, UNC13D, UQCRB, URB1, USP13, USP34, USP48, USP5, USP7, USP8, UTP20, UTRN, VAC14, VIM, VIRMA, VPS13C, VPS26A, VPS37A, VPS37B, VPS39, VPS41, VPS4B, VWA8, WBP2, WDFY4, WDR1, WDR11, WDR18, WDR35, WDR36, WDR6, WEE1, XDH, XIAP, XPO1, XPO4, XRCC5, XRN1, XYLT1, YME1L1, YTHDC1, YTHDF2, YY1AP1, ZBTB11, ZBTB40, ZC3HAV1, ZEB2, ZFHX3, ZFP69, ZFYVE16, ZMIZ2, ZMYM1, ZMYM2, ZMYM4, ZMYND11, ZNF107, ZNF12, ZNF138, ZNF175, ZNF195, ZNF226, ZNF254, ZNF287, ZNF326, ZNF394, ZNF432, ZNF45, ZNF473, ZNF486, ZNF506, ZNF518A, ZNF529, ZNF530, ZNF558, ZNF680, ZNF684, ZNF708, ZNF71, ZNF724, ZNF805, ZNF81, ZSCAN25

Column: jciinsight-6-146356-s235.xlsx-CRC059Normal-Unnamed_6
Caption: Supplemental table 2
Genes (647): ABHD17C, ABHD3, ABHD4, ACACB, ACAP2, ACO1, ACOX3, ACTR10, ACY1, ADA2, ADD1, ADI1, ADNP, ADSS2, AHCTF1, AHCYL1, AHCYL2, AHNAK, AHSA1, AKAP1, AKAP11, AKTIP, ALG12, ALG5, AMOT, AMOTL2, AMZ2, ANK2, ANKRD22, AOC1, AP2S1, AP3D1, AP3M1, AP5Z1, APBB1IP, APOL2, ARAP1, ARHGAP18, ARHGAP24, ARHGAP35, ARHGAP5, ARHGEF2, ARIH1, ARL14EP, ARL4A, ASAP1, ASAP2, ASH1L, ASTN2, ATAD2, ATG5, ATOH1, ATP1B1, ATP1B2, ATP1B3, ATP6V0D1, ATPAF1, AVL9, AZIN1, B3GNT6, BAIAP2L1, BAIAP2L2, BAK1, BAZ1B, BBS4, BBS9, BCAR3, BCKDHA, BICD2, BLTP1, BMP7, BMS1, BNIP3, BRAP, BTBD10, BTNL8, BUB3, BZW2, C11orf96, C4A, CAB39, CACYBP, CAMTA2, CAPN1, CAPN13, CAPN5, CAPRIN1, CASZ1, CAV1, CCDC14, CCDC59, CCND2, CCND3, CCNE1, CD2AP, CD53, CD9, CDC37, CDC50A, CDH1, CEBPZ, CELF1, CENPF, CEP15, CEP85, CEP89, CEPT1, CERT1, CES3, CHGA, CHORDC1, CHST5, CIZ1, CKAP4, CKB, CLCA1, CLCC1, CLPTM1, CLTC, CNOT1, COG1, COL12A1, COMT, COPA, COPB2, COPS4, COX4I1, CPSF7, CPT1A, CRAMP1, CRKL, CRNKL1, CROT, CRYBG1, CSE1L, CSNK1A1, CSNK1E, CSNK2A1, CTDSP1, CTDSPL2, CUL1, CYB5R1, CYBA, CYP1B1, CYP3A4, CYP3A5, CYP51A1, CYRIB, DCAF13, DCLRE1A, DDX24, DDX47, DEGS1, DENND3, DES, DGUOK, DHX29, DHX32, DLG1, DLG3, DLG5, DMD, DNAJC16, DNM2, DNMT1, DNTTIP1, DOCK1, DOCK2, DOCK5, DOCK7, DPP7, DPT, DPY19L4, DRG1, DSG2, DST, DUSP6, DYNC1I2, DYRK1A, DYRK2, ECI2, ECPAS, EDEM3, EEA1, EEF1AKMT2, EEF1G, EEF2, EHD2, EIF2AK1, EIF2AK2, EIF3I, EIF3L, ELAC2, ELOVL5, EMC3, EMILIN1, ENSA, ENTPD8, EPC1, EPPK1, EPS8L1, ERBB3, ERCC5, ERG, ESYT2, ETNK1, ETS2, EXOC2, EXOC4, EXOC6, EXOC6B, FABP1, FAM120B, FAU, FBXO31, FBXO6, FDPS, FER1L6, FGA, FGR, FKBP4, FLII, FMO5, FN3K, FN3KRP, FNBP1, FNIP2, FOXK1, FOXN3, FRMD6, FUT2, FUT3, FYN, G3BP2, GABARAP, GAR1, GBA2, GBGT1, GBP3, GBP4, GGT5, GIPC1, GMPR, GNA11, GNA14, GNAI2, GNAI3, GNL3L, GPRC5A, GRAP, GTF2F1, GZF1, H6PD, HDAC1, HEATR6, HECTD2, HEPACAM2, HHLA2, HIPK3, HMGCR, HNRNPL, HS3ST3B1, HSP90B1, HSPB1, IFIH1, IFIT1, IFIT3, IFT122, IL10RA, IL32, IPMK, IPO7, IQGAP1, IQGAP2, IREB2, IRS2, ISG20, ITM2A, ITM2C, ITPR1, IVNS1ABP, JAK2, KANK1, KANK2, KBTBD6, KCTD3, KDM2A, KDM4B, KDM5C, KHDC4, KIAA0513, KIF3B, KLC1, KLF3, KLHL11, KLHL20, KLHL24, KLHL26, KLHL27, KRT18, KTN1, L3MBTL3, LAMA3, LARP4, LATS1, LGALS4, LIG1, LITAF, LLGL2, LMAN1, LMNA, LY9, LYPLAL1, MACF1, MAGED2, MAGEF1, MAP3K5, MAPK3, MAPK6, MARF1, MARK2, MAST3, MAU2, MCC, MCM6, MED15, MED18, METTL14, MGME1, MID1IP1, MIER1, MINK1, MKLN1, MLH1, MLPH, MOB1A, MOB3A, MOCOS, MSH3, MSH6, MTCH1, MTCL2, MTMR6, MTX1, MX1, MYH9, MYL6, MYLIP, MYO1A, MYO1C, MYO1D, MYO7B, MYO9B, MYRIP, NACC1, NAPA, NBAS, NBEA, NCAPH2, NCEH1, NCOA7, NDUFA12, NDUFC2, NDUFS5, NEK4, NEMF, NET1, NF1, NFE2L1, NIBAN1, NNMT, NOL9, NRDC, NRDE2, NSA2, NSUN3, NUCLEOLIN, NUDT12, NUP107, NUP42, OPA1, ORC2, ORC5, OSGIN2, P3H4, PACSIN2, PAIP1, PANK3, PARP12, PARP14, PARP3, PARP4, PBK, PCYOX1, PDCD6, PDE6A, PDGFRB, PDZK1IP1, PEA15, PELP1, PGM5, PHOX2B, PIAS3, PICK1, PIGT, PIGU, PITHD1, PITPNB, PLCG2, PLEC, PLXNB2, PLXND1, PMPCA, PNP, PODN, POGZ, POLR1A, POLR2B, POLR2C, PPARA, PPHLN1, PPL, PPP1CB, PPP1R21, PPP2R5C, PPP2R5E, PPP4C, PPP5C, PREX1, PRKAG2, PRKDC, PRPF8, PRPS2, PRRC2C, PSMA5, PSMC4, PSMD6, PSMD8, PTK7, PTPA, PTPN23, PTPRK, PYY, QSOX1, RAB1B, RAD50, RALGPS1, RAP1B, RAPGEF6, RARS1, RBBP7, RBL2, RBMX, RFX2, RHOBTB1, RHPN2, RIOK1, RIOK3, RMC1, RNASEH2B, RNASEH2C, RPIA, RPL13, RPL13A, RPL17, RPL27, RPL3, RPN2, RPP21, RPS11, RPS26, RPS29, RPTOR, RRM1, RSAD2, RSBN1, RSRP1, S100A16, S100A8, SACK1B, SAMD4B, SAMD8, SAMD9, SAMHD1, SATB1, SCD, SCG2, SCN7A, SCNN1A, SCNN1B, SDS, SEC61A1, SF3B1, SF3B3, SF3B5, SF3B6, SH2D3C, SH3BP1, SHKBP1, SIGLEC1, SIN3A, SLC17A5, SLC25A3, SLC25A32, SLC26A3, SLC26A6, SLC28A2, SLC30A6, SLC44A2, SLC44A3, SLC52A3, SLC6A19, SMARCB1, SMC5, SNRNP200, SNRNP40, SNRPD3, SNX4, SNX8, SP100, SP140L, SPAG9, SPATC1L, SPG11, SPTBN1, SPTBN2, SPTBN4, SPTLC1, SPTLC2, SRC, SREBF2, SRP68, SRSF10, SSR4, ST3GAL1, STARD7, STAT2, STAT3, STAT6, STK17B, STK24, STOM, SUCO, SURF4, SVIL, SYK, SYMPK, SYNE2, SYNPO, SYNPO2, TCF21, TDRD7, TENT2, TENT4B, TEP1, TES, TFIP11, TGFB3, TGFBI, TIA1, TIAL1, TIMM13, TMBIM6, TMEM141, TMEM181, TMEM209, TNC, TNS2, TOMM70, TOP3B, TOP6BL, TP53, TPP2, TRABD, TRAM1, TRANK1, TRAPPC2, TRIOBP, TRIP10, TRPC4AP, TRPM4, TRRAP, TSC2, TSEN34, TSPAN1, TTI2, TTL, TUBA1A, TUBB, TUBB6, TUSC3, TUT4, TXNDC16, U2AF2, UBE2N, UBE3A, UBP1, UBR2, UBR5, UBR7, UBXN6, UNC119, UNC119B, UPF2, USP19, USP34, USP48, USP7, USP8, UTP20, VAC14, VIM, VIP, VPS13C, VPS26A, VPS37A, VPS37B, VPS39, VPS41, VPS4B, VPS53, WBP2, WDR18, WDR3, WDR36, WDR6, WDR75, XDH, XRCC5, XRN1, YME1L1, ZBED6, ZBTB11, ZC2HC1A, ZFYVE16, ZMYM4, ZMYND11, ZNF12, ZNF195, ZNF32, ZNF486, ZNF506, ZNF598, ZNF697, ZNF724, ZNFX1, ZWILCH

Column: jciinsight-6-146356-s235.xlsx-CRC059Tumor-Unnamed_6
Caption: Supplemental table 2
Genes (1176): AAAS, AAK1, AATF, ABCC3, ABCC5, ABCD1, ABHD16A, ABHD17C, ABHD2, ABHD4, ABI1, ABLIM2, ACACA, ACACB, ACAP2, ACLY, ACO1, ACOX3, ACSL5, ACTR10, ACTR5, ACTR8, ACY1, ADA2, ADAM15, ADD1, ADGRG1, ADI1, ADM, ADNP, ADSS2, AEBP1, AFF4, AGO2, AHCTF1, AHCYL1, AHCYL2, AHI1, AHNAK, AHSA1, AIRIM, AKAP1, AKTIP, ALG10, ALG12, ALG3, ALG5, ALKBH3, ALKBH6, ALMS1, AMOT, AMOTL1, AMOTL2, AMPD2, AMZ2, ANAPC2, ANK2, ANKEF1, ANKRD22, AOC1, AOX1, AP2A1, AP2S1, AP3D1, AP3M1, AP5Z1, APBB1IP, APOBEC3G, APOC3, APOE, APOL2, AQR, ARAP1, ARFGAP3, ARHGAP1, ARHGAP18, ARHGAP24, ARHGAP29, ARHGAP35, ARHGAP5, ARHGEF1, ARHGEF11, ARHGEF12, ARHGEF18, ARID2, ARIH1, ARIH2, ARL4A, ARMC9, ARPC3, ASAP1, ASAP2, ASB1, ASB3, ASB4, ASCC1, ASH1L, ATAD2, ATAD2B, ATF6, ATG5, ATM, ATP1B2, ATP1B3, ATP6V0A1, ATP6V0D1, ATP6V1A, ATP6V1B2, ATPAF1, ATR, ATXN2L, AZIN1, B3GNT2, B3GNT6, BAIAP2, BAIAP2L2, BAK1, BAX, BAZ1B, BBS4, BCAR3, BCAS2, BCAS3, BDP1, BEST3, BHLHA15, BLTP1, BLTP2, BMS1, BNIP3, BRAP, BRD7, BRIX1, BSCL2, BSDC1, BTBD10, BTN3A3, BUB1, BUB3, BZW1, C11orf96, C1D, C6orf132, CAB39, CACYBP, CADPS2, CAMTA2, CAND1, CAPN1, CAPN5, CAPN6, CAPRIN1, CASP7, CASZ1, CAVIN1, CCDC14, CCDC59, CCDC82, CCND1, CCND2, CCND3, CCNE1, CCR8, CD2AP, CD38, CD52, CD53, CD9, CDC16, CDC37, CDCA7L, CDK5RAP1, CDK5RAP3, CDT1, CDV3, CEBPZ, CELF1, CENPF, CEP135, CEP15, CEP192, CEP41, CEP85, CEP89, CEPT1, CERT1, CES3, CFLAR, CHCHD6, CHD9, CHEK2, CHKA, CHMP2A, CHMP7, CHN2, CIZ1, CLCA1, CLCN2, CLCN7, CLEC16A, CLOCK, CLPB, CLPTM1L, CLTC, CNNM3, CNOT1, COG1, COL12A1, COL14A1, COL6A2, COL6A3, COMT, COPA, COPS2, COPS4, COPS5, COX4I1, CPA3, CPAP, CPLANE1, CPSF1, CPSF6, CPSF7, CPT1A, CPVL, CRAMP1, CRAT, CREBBP, CRKL, CRNKL1, CRY2, CRYL1, CSE1L, CSF2RB, CSNK1A1, CSNK1E, CSNK1G2, CSNK2A1, CSTF3, CTDSP1, CTDSPL2, CTSW, CUL1, CUL5, CUL9, CXCL13, CYB561, CYB5R1, CYB5R3, CYBA, CYFIP1, CYP1B1, CYP20A1, CYP27A1, CYP2W1, CYP3A4, CYP3A5, CYP46A1, CYP4F2, CYP51A1, CYRIB, DAAM2, DCAF13, DCAF8, DCLRE1A, DCPS, DCSTAMP, DDB1, DDX1, DDX21, DDX24, DDX47, DEFA1B, DEGS1, DENND1B, DENND3, DENND4B, DHDDS, DHFR2, DHPS, DHX29, DHX8, DHX9, DICER1, DLG1, DLG3, DLG5, DLGAP4, DLGAP5, DMXL1, DNAAF5, DNASE1L1, DNM2, DNMT1, DNTTIP1, DOCK1, DOCK2, DOCK4, DOCK5, DOCK7, DOCK8, DPT, DPY19L1, DPY19L4, DPYD, DPYSL2, DRG1, DSG2, DST, DUOX2, DUSP5, DUSP6, DYNC1H1, DYNLL1, DZIP3, EBPL, ECI2, ECPAS, EEA1, EEF1A1, EEF1AKMT2, EEF1D, EEF2, EHD1, EHD2, EHMT1, EHMT2, EIF2AK1, EIF2AK2, EIF2D, EIF3A, EIF3H, EIF3I, EIF3K, EIF3L, EIF4B, ELAC2, ELOVL1, ELOVL5, ELP1, EMC1, EMC2, EMC3, ENC1, EP400, EPAS1, EPPK1, ERBB3, ERG, ERP44, ESYT2, ETNK1, ETS2, EVL, EWSR1, EXOC2, EXOC4, EXOC6, EXOC6B, EXT2, F13A1, F2, FADS2, FADS3, FAM168B, FAM178B, FAR2, FARP2, FAU, FBXO22, FBXO30, FBXO31, FBXO38, FBXO6, FCSK, FDFT1, FGA, FGGY, FHIP1B, FKBP4, FLII, FLNA, FLT4, FLVCR1, FN3KRP, FNBP1, FNIP2, FOLH1, FOLR2, FOXC1, FOXK1, FOXM1, FOXN3, FRMD6, FRY, FSBP, FSCN1, FTSJ1, FYN, FZD2, G3BP2, GABARAPL2, GABRP, GALK2, GALNT2, GANC, GAR1, GBA2, GBE1, GBGT1, GBP1, GBP3, GBP4, GFM1, GGA2, GGT5, GLTP, GLUD1, GMPPA, GMPR, GNA11, GNA15, GNAI2, GNL3L, GNPAT, GOLGB1, GPATCH1, GPHRA, GPN3, GPNMB, GPR108, GPR39, GPS1, GRAP, GRB2, GRIN2D, GTF2A2, GTF3C3, GTF3C4, GUCY1A1, GUCY1B1, GYG1, GZF1, H1-10, H6PD, HAPLN3, HCFC1R1, HDAC1, HDAC2, HDAC3, HDAC6, HEATR6, HECTD2, HELZ, HERC3, HES5, HGD, HIPK1, HJURP, HK1, HMGCR, HMOX2, HNMT, HNRNPH1, HNRNPH2, HNRNPL, HOMEZ, HP1BP3, HPS3, HS2ST1, HS3ST3A1, HS3ST5, HSD17B4, HSD17B6, HSDL1, HSP90AA1, HSP90B1, HSPA4, HYCC2, IDO1, IFIT1, IFIT3, IFNG, IFT122, IFT88, IGFLR1, IKBKE, IL10RA, IL32, IL33, INTS10, INTS11, INTS14, INTS9, IPO7, IQGAP1, IQGAP2, IREB2, IRF2, IRF2BPL, IRS2, ITFG1, ITGA11, ITGAX, ITGB4, ITM2B, ITM2C, ITPKC, ITPR2, IVNS1ABP, JAK2, KANK1, KANK2, KANSL3, KAT7, KBTBD7, KCNG1, KCNJ5, KCTD12, KCTD20, KDELR2, KDELR3, KDM1B, KDM2A, KDM4B, KIF13B, KIF1B, KIF3B, KIF7, KIFAP3, KIN, KLC4, KLHDC3, KLHL11, KLHL20, KLHL21, KLHL24, KLHL26, KLHL27, KLHL29, KLHL42, KLHL6, KNL1, KPNA1, KRT18, L3HYPDH, L3MBTL3, LACTB, LAMA3, LAMA5, LAMB3, LAMC1, LAPTM5, LARP4, LCLAT1, LDOC1, LEMD3, LGR6, LITAF, LLGL2, LMAN1, LMNA, LMNB1, LPCAT2, LRRC42, LRRC8A, LRRC8E, LTV1, LYN, LYPLAL1, MACF1, MAFB, MAGED2, MAGEF1, MAK16, MAN1A1, MAN2B2, MANEA, MAP3K20, MAP3K6, MAPK6, MAPKBP1, MARK2, MATCAP1, MATR3, MAU2, MBNL1, MBNL2, MBOAT2, MCC, MCF2L, MCM2, MED13L, MED18, METTL14, MGA, MGME1, MGRN1, MGST1, MID1IP1, MIER1, MIS12, MLPH, MLXIP, MLYCD, MMP11, MMP12, MMP2, MOB1A, MOB3A, MOCOS, MPP1, MPRIP, MROH1, MRPL38, MRPS27, MRPS30, MRPS33, MSANTD4, MSC, MSH3, MST1R, MT-CO3, MTA2, MTCH1, MTCL2, MTM1, MTMR1, MTMR6, MTNAP1, MTREX, MTX1, MUC5B, MX1, MX2, MYH9, MYLIP, MYO1A, MYO1C, MYO1E, MYO5C, MYO9B, MYRIP, N4BP2L2, NACC1, NAIP, NAPA, NASP, NBAS, NBEAL2, NBPF1, NBPF15, NCAPD2, NCEH1, NCOA7, NDUFA12, NDUFC2, NDUFS5, NEB, NECAP2, NEK4, NEK9, NELFCD, NELFE, NEMF, NET1, NEU3, NFATC1, NFE2L1, NIPSNAP3A, NKG7, NNMT, NOC3L, NOL9, NOMO2, NPC1L1, NR4A2, NRDC, NRDE2, NSA2, NSUN3, NSUN4, NT5DC1, NTPCR, NUCLEOLIN, NUDT12, NUP107, NUP205, NUP210, NUP42, NUP98, OGFR, OPA1, OPLAH, OPN3, ORC2, ORC5, OSBPL1A, OSBPL2, OSBPL8, OSGIN2, OSTF1, OVOL1, PAFAH1B2, PAFAH1B3, PAH, PAIP1, PANK3, PAQR4, PAQR7, PARD3B, PARN, PARP11, PARP12, PARP14, PARP3, PARP8, PATL1, PBK, PC, PCED1B, PCM1, PCMTD2, PCNX1, PCYOX1, PDCD6, PDE5A, PDGFRB, PDRG1, PEA15, PER3, PET100, PEX1, PEX5, PFAS, PGM5, PHLDA1, PI4KA, PIAS3, PIGT, PIGU, PIGW, PIK3CD, PIK3R4, PIKFYVE, PITPNB, PKD2, PKP1, PLCG2, PLEC, PLEKHA2, PLEKHG4, PLOD1, PLOD2, PLXNA1, PLXNA3, PLXNB2, PMPCA, PNP, PODN, POLA1, POLK, POLR1A, POLR1C, POLR2A, POLR2B, POLR2C, PPHLN1, PPL, PPM1D, PPP1CC, PPP1R21, PPP1R36, PPP1R9B, PPP2R2A, PPP2R5C, PPP2R5D, PPP4C, PPP4R3B, PRC1, PREX1, PRKCD, PRKDC, PRPF31, PRPF40A, PRPF8, PRPS2, PRR12, PRR14L, PRRC2C, PRSS56, PSEN1, PSMD3, PSMD6, PSMD8, PSME1, PSME4, PTBP3, PTK7, PTPA, PTPN13, PTPN23, PTPRC, PTPRG, PYM1, QTGAL, R3HDM4, RAB1B, RABGGTB, RAD17, RAD50, RALGAPB, RALGPS1, RAN, RAP1B, RARS1, RASA4B, RASGEF1B, RASSF1, RBBP4, RBBP7, RBL2, RBMX, RCN1, RCOR1, RFC2, RFC4, RFTN1, RHOBTB1, RHOBTB3, RHPN2, RIOK1, RIOK3, RMC1, RMDN2, RNASEH2B, RNASEH2C, RNASET2, RNF103, RNF14, RNF145, RNF25, ROCK1, RPIA, RPL13, RPL13A, RPL15, RPL17, RPL27, RPL3, RPL34, RPL36A, RPL37, RPL5, RPL7, RPL7A, RPN2, RPP21, RPS11, RPS17, RPS26, RPS29, RPTOR, RRAGC, RRBP1, RRM1, RRN3, RSBN1, RSRP1, RTL5, S100A16, S100A8, SAMHD1, SATB1, SAV1, SBF1, SBF2, SC5D, SCCPDH, SCLT1, SCN7A, SCNN1A, SCP2, SDS, SEC14L1, SEC23B, SEC61A1, SEL1L, SEL1L3, SELENOI, SELENON, SERINC3, SERPINH1, SESN1, SETX, SF3A3, SF3B1, SF3B3, SF3B5, SF3B6, SFMBT2, SGK1, SH2D3C, SH3BP1, SHC1, SHQ1, SIGLEC1, SIN3A, SIN3B, SIPA1L1, SKA2, SLC12A4, SLC23A2, SLC25A3, SLC25A32, SLC25A35, SLC25A46, SLC26A6, SLC28A2, SLC29A1, SLC2A9, SLC30A6, SLC30A7, SLC35A5, SLC35H1, SLC38A6, SLC4A11, SLC7A6, SLMAP, SMARCA5, SMARCB1, SMC4, SMC5, SMC6, SMPDL3A, SNRK, SNRNP200, SNRNP40, SNRPA, SNX1, SNX19, SNX30, SNX4, SNX8, SOAT1, SP100, SP140L, SP5, SPAG9, SPATC1L, SPCS1, SPCS2, SPG11, SPG21, SPOP, SPP1, SPRED1, SPRED2, SPTBN2, SPTLC1, SPTSSA, SREBF2, SRP68, SRRD, SSR4, STAB1, STARD7, STAT1, STAT2, STAT3, STAT6, STK24, STK39, STOM, STRIP1, STRIP2, SUGT1, SUN2, SURF4, SUV39H2, SVIL, SYK, SYNCRIP, SYNE1, SYNE2, SYNPO, SYNPO2, SYNRG, TAB1, TAF5, TAF5L, TATDN1, TBC1D7, TBK1, TBP, TBX18, TBX3, TDG, TDO2, TENM4, TENT2, TENT4B, TEP1, TES, TFIP11, TGFB3, TGM6, TGS1, THADA, THAP2, THOC2, TIA1, TIAL1, TIMMDC1, TIPARP, TKT, TLR2, TLR5, TLR8, TM4SF1, TM9SF3, TMBIM6, TMED2, TMEM116, TMEM141, TMEM181, TMEM209, TMEM87A, TMPRSS3, TNFAIP2, TNFSF10, TNIK, TNK2, TNS1, TNS2, TOB1, TOMM5, TOMM70, TOP3B, TOP6BL, TP53, TPD52L1, TPSB2, TRABD, TRADD, TRAM1, TRAPPC1, TRAPPC2, TRAPPC9, TRIM24, TRIM27, TRIM33, TRIP10, TRNAU1AP, TRPC4AP, TRRAP, TRUB2, TSEN34, TSG101, TSPAN1, TTC17, TTC31, TTI2, TTL, TTLL12, TTLL4, TTLL5, TUBA1B, TUBB, TUBB2A, TUBB3, TUBGCP2, TUSC3, TUT4, TUT7, TXLNA, U2AF2, UACA, UBE2N, UBE3A, UBE4A, UBP1, UBR2, UBR7, UBXN6, UEVLD, UGCG, UGGT2, UNC119B, UNC13D, UPF2, UQCRB, URB1, USP13, USP34, USP4, USP5, USP7, USP8, UTP20, UTRN, VAC14, VIM, VIRMA, VPS13C, VPS26A, VPS37A, VPS39, VPS41, VPS53, VWA8, WAS, WASF2, WDFY4, WDR1, WDR18, WDR24, WDR35, WDR36, WDR6, WDR81, WEE1, WNT5A, XDH, XIAP, XPO1, XRCC5, XRN1, XYLT1, YME1L1, YPEL3, YTHDC1, YWHAH, YY1AP1, ZAP70, ZBTB11, ZC3HAV1, ZEB2, ZFAT, ZFHX3, ZFP69, ZMIZ2, ZMYM1, ZMYM2, ZMYM4, ZMYND11, ZNF107, ZNF12, ZNF121, ZNF138, ZNF175, ZNF214, ZNF24, ZNF253, ZNF254, ZNF281, ZNF287, ZNF397, ZNF473, ZNF486, ZNF490, ZNF506, ZNF518A, ZNF529, ZNF530, ZNF684, ZNF697, ZNF706, ZNF708, ZNF71, ZNF724, ZNF805, ZNF91, ZNF92, ZNFX1, ZWILCH
